Paper: PMC4558023
Source: Rummagene, which extracts columns of genes from supplementary tables. Genes are given as human symbols even where the study used another organism, and not in the table's order.

Column: pone.0136798.s005.docx-0-Gene
Caption: with an approximate 25% overlap. RNAs with the highest allelic ratios are provided in **S2 Table**  RNAs with the highest allelic ratios.Allelic ratios were calculated with RNA-seq data of cytosol and polysome from LCLs, and 100 mRNAs and ncRNAs with highest allelic ratios in either cytosol or polysomes are listed. An allelic ratio 1.0 suggests equal expression of both alleles.(DOCX)  Click here for additional data file
Genes (86): ABL1 ACP1 AKAP11 ALKBH1 ALKBH5 APOL3 ATP5F1C BTBD2 C11orf24 CASP10 CCDC91 CD226 CKS2 CLIP2 CNDP2 COA7 CPOX CWC27 CYBRD1 DAP DDX6 DNMBP EI24 ELP5 EPDR1 FHIT GFER GMNN GYG1 H2AC6 HSP90B1 IDI1 IKZF3 INPP5D INSR KCTD7 KDM3B KIF26B KIF3B KRR1 LIMS1 MAN1A1 MAPK14 MED11 MPV17L2 MRPL52 MRPS17 MTCH1 MTOR MTPAP MVD NCR2 NLK NOTCH1 NUDT6 NUP214 PAFAH1B1 PGLS PHC3 PNPO POLD4 POLE PRCP PRRC1 PRUNE1 PSMB6 RBM33 RHOH RNF111 RPA1 RPL13 RPL36 RRAGD SAMD8 SERPINH1 SFT2D1 SLU7 SORL1 SRRD ST3GAL3 STARD3NL SYT11 TMPO UBC ZDHHC7 ZNF416

Column: pone.0136798.s006.docx-0-Gene
Caption: The results represent mean ± s.d. (n = 3). The isoforms are identified in **S3 Table**  List of isoforms consistently different between all samples.For isoforms presented in Fig 5 (differences in isoforms based on 3 LCLs) and Fig 7 (based on different AEI ratios measurements in cytosol and polysomes of individual LCLs), this table provides isoform IDs.(DOCX)  Click here for additional data file
Genes (74): ABCC1 ACACA AICDA ANKRD40 ATP13A1 ATP6V1E1 AURKA CCDC88C CDIPT CLIP2 CPSF4 CREB3L1 CTTN CUX1 DDX55 DLD DOCK8 DPH3 FBXO16 FHIT FMR1 FOXJ2 FRG1 GEMIN4 GET4 HROB IMMT ITCH LRPPRC LY75 MCRIP2 METTL3 MIEN1 MMS19 MPV17L2 MTCH1 MTOR N4BP1 NOP56 NSMCE1 PFDN1 PNISR POLD3 POLD4 PPRC1 QTRT2 RABEP1 RASSF2 RIC8A RPA1 RTL8C SERP1 SERPINB8 SIPA1 SLC15A3 SLC2A4RG SLC39A8 STAM STIM2 STT3A SUN1 SYNRG SYT11 TECR TMEM259 TMEM53 TMUB2 TPST2 UBE2C UQCC1 VEGFA WDTC1 YIPF6 ZNF280D
